Paper: PMC12196815
Source: Rummagene, which extracts columns of genes from supplementary tables. Genes are given as human symbols even where the study used another organism, and not in the table's order.

Column: proteomes-13-00020.nxml-Table_2-Gene_Name
Genes (10): CTNNB1 EEF2 HSP90AA1 HSP90AB1 HSPA5 HSPA8 HSPA9 PHB1 RPL3 VCP

Column: proteomes-13-00020.nxml-Table_5-Gene_Protein
Genes (43): ACP6 ACTB ANO10 COBLL1 CYP20A1 DDT DNPH1 DTD1 EEF1A1 EEF2 EFTUD2 EPRS1 GAPDH HDGFL2 HERC4 HNRNPA1 HSP90AA1 HSP90AB1 HSPA4 HSPA8 IKBIP IRF2BP1 LAD1 LRRC1 MISP NADK2 NIBAN2 NPM1 OXR1 RACK1 RPL4 RPL5 RPLP0 RPS16 RPS2 RPS20 RPS3 RPS9 RPSA TINAGL1 TM9SF3 VCP ZNRD2
